Paper: PMC3266939
Source: Rummagene, which extracts columns of genes from supplementary tables. Genes are given as human symbols even where the study used another organism, and not in the table's order.

Column: ppat.1002480.s011.doc-0-Gene_Symbol
Caption: individuals (Figure S1). HTLV-1 infection resulted in altered blood expression levels of 542 genes (**Table S2**)  List of the 542 transcripts deregulated in HTLV-1 infection. (DOC)  Click here for additional data file
Genes (415): ABCB1 ABCC3 ABHD17C ABLIM1 ABLIM3 ACOT7 ACRBP ADAM10 ADAM28 ADGRE1 ADGRL1 AGPAT4 AGTRAP AHNAK AIM2 AIRE AKAP1 AKR1C3 AKR1C4 ALCAM ALKBH2 ALOX12 ANAPC13 ANKRD22 ANKRD35 ANXA4 APOL2 ARHGAP10 ARK2C ARRDC4 ASGR1 ASPM ATF3 ATL1 ATM ATP1B1 ATR ATXN2L AUTS2 AXIN2 B3GAT1 BACE2 BATF2 BATF3 BCL9 BEX4 BEX5 BMP6 BNIP3 BRCC3 BRI3BP BST1 BTN3A1 C1QB CAB39L CABP5 CACNA1H CACNA2D3 CALD1 CAMKK2 CAMSAP2 CARMIL2 CASP5 CASP7 CAVIN2 CCL28 CCNE1 CCR7 CD163 CD300LG CD302 CD7 CD93 CDC14B CDCA7 CDKN1A CEACAM1 CELA1 CHMP7 CHST7 CLEC10A CLIC3 CNOT1 COCH COG5 COP1 CRTAP CTDSPL CTDSPL2 CTSC CTSE CTSK CTTN CXCL5 CXCL6 CXXC5 CYP4F22 DCDC1 DFFA DHRS9 DIP2A DNASE1L3 DPP3 DPP4 DPP7 DSC1 DUSP10 EDAR EEIG1 EFNA1 ELOVL4 EPHA1 EPSTI1 ERBB2 ESAM EXOC5 EZH2 F13A1 FAHD2A FAS FBXO30 FBXO6 FCGR1A FCRLB FGFRL1 FHL2 FKBP1B FKBP5 FKBP8 FLNA FOXD2 FOXP1 FTSJ3 FUT7 FXYD2 FXYD6 GADD45A GALT GAMT GAS6 GBP1 GBP3 GBP5 GK GLB1L GNG11 GOSR1 GP1BA GP6 GP9 GPR19 GPR34 GRAP2 GSTM2 GTF2H1 GZMH H2AC11 H2BC21 H2BC5 H4C14 HEMK2 HES6 HMBOX1 HNMT HOMER2 HOOK1 HOXB6 HSPA1L ID3 IFIT1 IFIT2 IFIT3 IFITM3 IGF2BP3 IL15 IL16 IL23A IL2RA IL7R INKA1 ISG15 ISYNA1 ITGB3 ITGB5 KIAA0408 KIF11 KIFC2 KIR2DL4 KIT KLRC3 KMT2E KRT73 LACTB2 LAP3 LCTL LDLRAP1 LEF1 LGMN LHFPL2 LILRB4 LIN7C LIPT1 LPAR1 LPCAT2 LRIG1 LRRN3 LTA MAGED2 MAN1C1 MBNL3 MCOLN2 MEIS1 METRNL METTL1 MFGE8 MGLL MGST1 MIX23 MMACHC MMP28 MOB3B MOCS1 MRPS18B MSC MT1A MT1E MT1G MT2A MUC1 MYC MYD88 MYL2 MYL9 MYLK MYOF NCAM1 NCAPG NCEH1 NCOA1 NCR3 NDFIP2 NEK7 NET1 NEXN NFIB NIPAL3 NLRP3 NMB NME2 NMNAT1 NPSR1 NR3C2 NRGN NSG1 NT5C3A OAS1 OAS3 OASL OCRL ODF2 OLFM1 ORMDL1 OXER1 P2RY14 P2RY2 P3H4 PARP12 PARP9 PCDHGB6 PCSK5 PCYOX1 PDE5A PDE9A PDGFB PDGFD PDK4 PEX5 PHLDA1 PI16 PID1 PIK3C2B PIK3C3 PITX2 PKHD1 PKIG PLA2G4C PLAG1 PLCL1 PLEKHA1 PNMA1 POLD3 PPM1A PPM1H PPP1R14A PPP3CA PRCC PRKCI PRKDC PRR7 PSD3 PSMB9 PSTPIP2 PTCD2 PTDSS2 PTGS1 PTMS PTTG2 RAB23 RAB27B RAD21 RAP1B RCAN2 RDH5 REC8 RFLNB RNF157 RNF214 RORC RPRM RTL5 RYR1 SALL2 SAMD1 SAMD9L SAP30 SCML1 SCO2 SCRN1 SEC14L4 SEC14L5 SEPTIN4 SEPTIN5 SERPINE2 SERPING1 SFXN1 SH2D1B SHARPIN SIAH1 SLC16A10 SLC16A6 SLC25A24 SLC25A26 SLC25A29 SLC2A11 SLC30A1 SLF1 SMAD7 SMARCD3 SNAI3 SNX3 SORT1 SOX8 SPAG1 SRC SREBF1 SSR2 ST14 STAM2 STAT1 SYNJ2 SYTL4 TACSTD2 TAF6 TBC1D4 TBC1D9 TCEA3 TCF7 TCN2 TCTN1 TESPA1 TGFB1I1 THBS1 TJP3 TK2 TKTL1 TLE2 TMED10 TMEM106B TMEM128 TMEM129 TMEM158 TMEM165 TMEM200A TNFAIP6 TNFRSF25 TNFSF13 TNIP2 TPM4 TRA TREML1 TRIM46 TRIM9 TRMT2A TRPM2 TSC22D1 TSPAN9 TUBB1 TXK UFL1 USP25 VAMP5 VCAN VCL WARS1 WDR81 WLS WTAP XAF1 XPOT ZCCHC14 ZNF286A ZNF33B ZNF365 ZSCAN18 ZSCAN21

Column: ppat.1002480.s012.doc-0-Gene_Symbol
Caption: 80-gene blood transcriptional signature in patients with HAM/TSP was identified by non-parametric group comparison (**Table S3**)  List of 80 transcripts deregulated in HAM/TSP. (DOC)  Click here for additional data file
Genes (58): ABCB1 ABHD17C AIRE AKR1C4 ANKRD22 ARK2C ARRDC4 AUTS2 BACE2 BTN3A1 C1QB CASP5 CCL28 CHST7 COCH CTSE CXXC5 DFFA DHRS9 DNASE1L3 ELOVL4 EPSTI1 FAS FCGR1A GBP1 GBP5 GK HSPA1L IFIT1 IFIT3 IFITM3 INKA1 MYOF NCAM1 NME2 NSG1 P2RY14 PARP12 PARP9 PCSK5 PLCL1 PLEKHA1 PSD3 RCAN2 REC8 RORC SAMD9L SCO2 SH2D1B SMAD7 SNAI3 STAT1 TAF6 TESPA1 TKTL1 TMEM128 TMEM200A WARS1

Column: ppat.1002480.s014.doc-0-Gene_Symbol
Caption: Biosystems, Carlsbad, CA, USA comprised probes for the top 11 genes associated with HAM/TSP (**Table S5**)  List of probes used in custom Taqman low density array. (DOC)  Click here for additional data file
Genes (15): ACTB ANKRD22 ARK2C B2M CHST7 EPSTI1 GBP1 GBP5 HMBS IL15 P2RY14 RACK1 RPLP0 STAT1 WARS1
